Gene lists read by software from the paper's tables and supplementary files (Rummagene). Names were converted to human gene symbols, whatever the organism studied; row order is not kept.

Genes (6): CD34 CXCR4 ITGB1 PECAM1 PTPRC VCAM1
Column: 13395_2016_Article_106.nxml--Marker
Caption: exclusion of hematopoietic and stromal cell surface markers within the APC channel, using anti-mouse Sca**1**  Surface markers used within flow cytometry panelsLy6A/ECD31CD45CD11bCD29CD184CD106CD34

Paper: PMC5100091
